Paper: PMC5257257
Gene lists read by software from the paper's tables and supplementary files (Rummagene). Names were converted to human gene symbols, whatever the organism studied; row order is not kept.

Column: elife-21459.nxml--Gene
Caption: this screen due to redundancy, as suggested by their expression profile in HAP1 cells (**Table 1**)  Relative gene expression level of selected WNT pathway regulators in HAP1 cells. RPKM values from duplicate RNAseq datasets generated as described in Materials and methods from two different passages of WT HAP1 cells are shown. Groups of paralogues and genes with similar functions are shaded in alternating colors to facilitate comparisons.DOI: http://dx.doi.org/10.7554/eLife.21459.005Replicate 1LGR4LGR5LGR6ZNRF3RNF43LRP5LRP6FZD1FZD2FZD3FZD4FZD5FZD6FZD7FZD8FZD9FZD10DVL1DVL2DVL3APCAPC2AXIN1AXIN2CSNK1A1GSK3AGSK3BTCF7L2LEF1CTNNB1CREBBPPIGLGPC4GPC6TFAP4SERBP1HUWE1
Genes (37): APC, APC2, AXIN1, AXIN2, CREBBP, CSNK1A1, CTNNB1, DVL1, DVL2, DVL3, FZD1, FZD10, FZD2, FZD3, FZD4, FZD5, FZD6, FZD7, FZD8, FZD9, GPC4, GPC6, GSK3A, GSK3B, HUWE1, LEF1, LGR4, LGR5, LGR6, LRP5, LRP6, PIGL, RNF43, SERBP1, TCF7L2, TFAP4, ZNRF3

Column: elife-21459-supp3.xlsx-WNT_high_low_str_WNT_RSPO-Screen
Caption: clustered based on their IGTIOB score in each screen (see Materials and methods and **Supplementary file 3**)  Lists of the most significant hits included in comparative analyses across screens.Genes used to generate the heat map (Figure 4B) comparing the two WNT positive regulator screens (Figure 1E and F) and the low WNT + RSPO screen (Figure 4A) are shown in the first spreadsheet, and those used to generate the heat map (Figure 5D) comparing the WNT positive regulator, low stringency screen (Figure 1E) and the APC and CSNK1A1 suppressor screens (Figure 5B and C) are shown in the second spreadsheet. Genes with an FDR-corrected p-value<10−4 in at least one of the three screens included in each comparison are shown, and the FDR-corrected p-value and IGTIOB score for each gene in each screen is indicated. Genes are shown in the same order as in the heat maps, clustered based on their IGTIOB scores (see Materials and methods for details).DOI: http://dx.doi.org/10.7554/eLife.21459.020
Genes (41): AXIN2, BRD9, CNOT2, CNOT3, CTNNB1, DEPDC5, DOT1L, DPM3, ERF, FZD5, GPAA1, GPC4, HNRNPD, HSP90B1, KEAP1, KMT2A, LGR4, LRP6, MECOM, MPDU1, NEUROG2, NPRL3, NSD1, PIGB, PIGL, PIGP, PIGS, PIGT, PIGU, PIGX, RHOA, RNF146, SETD1B, SETDB1, SMARCA4, SPCS1, SRSF1, TFAP4, TRIP12, TSC1, WDR20

Column: elife-21459-supp3.xlsx-WNT_APC_suppr_CSNK1A1_suppr-Screen
Genes (50): ADRM1, ARID1A, AXIN2, BRD9, C6orf62, CASC3, CHD8, CNOT2, CNOT3, CREBBP, CSDE1, CTNNB1, DDX6, DEPDC5, DOT1L, EMSY, FAM199X, HNRNPD, HUWE1, ILF3, KCTD5, LRP6, MECOM, MSI1, MSI2, NSD1, PBRM1, PHF12, PRKN, RAD54L2, RLIM, RPRD2, SERBP1, SETD1B, SMARCC1, SMARCE1, SMG1, SMG8, SMG9, STRAP, TFAP4, TRIP12, TRPS1, TSC1, UBE2L3, XPO6, YBX1, ZCCHC14, ZNF236, ZNF280C

Column: elife-21459-supp1.xlsx-WNT_negative_reg-Unnamed_0
Caption: (FDR)-corrected p-value<0.01) enrichment in the sorted cells: CSNK1A1, APC and PYY (Figure 1C and **Supplementary file 1**)  Ranked lists of hits from all screens.Genes containing at least one GT insertion in the population of sorted cells from each genetic screen described in this work are listed in separate spreadsheets (the screen name is indicated on the tab of each spreadsheet), and are ranked based on the significance of GT insertion enrichment (p-value) in the sorted vs. the unsorted (control) cells. For the unsorted cells, the number of GT insertions in genes (regardless of orientation) is indicated for the complete dataset and for each gene (column B). For the sorted cells, the number of inactivating GT insertions in genes (sense and antisense insertions in exons and sense insertions in introns), as well as the number of sense or antisense GT insertions in exons or in introns, is indicated for the complete dataset and for each gene (columns C-G). Three measures of GT insertion enrichment are shown: the p-value and the FDR-corrected p-value (both derived from columns B and C), and the Intronic GT Insertion Orientation Bias (IGTIOB) score (derived from columns F and G). See Materials and methods for details.DOI: http://dx.doi.org/10.7554/eLife.21459.018
Genes (1759): AAK1, AARSD1, ABCA13, ABCA3, ABCB1, ABCC2, ABCC5, ABHD17C, ABLIM1, ABR, ABTB3, ACAA2, ACACA, ACAP3, ACBD5, ACBD6, ACOXL, ACSM1, ACSS2, ADAM12, ADAM23, ADAMTS12, ADAMTS13, ADAMTS4, ADAMTS5, ADAMTSL1, ADCY10, ADCY9, ADD1, ADGRL3, ADGRV1, ADK, ADM, ADNP, ADPGK, ADRA1A, AEBP2, AEN, AFAP1, AFDN, AFF2, AFF3, AFG2A, AGBL1, AGBL4, AGO4, AGPAT1, AGPAT3, AGPS, AGTR1, AHCY, AHRR, AIMP1, AK3, AKAP1, AKAP13, AKAP6, AKT1S1, AKT3, ALB, ALDOA, ALKBH2, ALKBH4, ALPK1, ALYREF, AMMECR1, ANGEL1, ANGPT1, ANK3, ANKRD17, ANKRD27, ANKRD29, ANKS1A, ANLN, ANO6, ANXA2, AOPEP, AP1S2, AP2B1, APBA1, APC, APCDD1L, APIP, APOBEC3F, APPL2, APTX, AR, ARHGAP15, ARHGAP26, ARHGAP31, ARHGAP4, ARHGAP42, ARHGEF19, ARHGEF6, ARID1A, ARID4A, ARID4B, ARID5B, ARIH1, ARL3, ARL4C, ARL5B, ARL5C, ARSB, ARSD, ASAP1, ASCC1, ASPH, ASTN2, ASXL1, ASXL2, ATE1, ATF5, ATF7, ATG10, ATN1, ATP10D, ATP1A1, ATP23, ATP2B4, ATP2C1, ATP5F1A, ATP5ME, ATP8A1, ATP8A2, ATP8B2, ATP8B4, ATP9A, ATP9B, ATRNL1, ATRX, ATXN1, ATXN7, AUTS2, AVL9, AXIN1, B3GALT6, BABAM2, BACH2, BAHCC1, BAZ1A, BAZ2B, BBS2, BCAS3, BCHE, BCKDHA, BCL9, BCOR, BCORL1, BCR, BEND4, BGN, BICD1, BKGD, BLM, BLTP1, BMF, BMPR1A, BMPR1B, BMPR2, BNC2, BOP1, BPIFB4, BRI3BP, BSG, BTBD19, BTG4, BTRC, C12orf57, C12orf75, C1orf216, C2CD3, C4orf46, C8orf34, C8orf58, C9orf50, CA11, CAB39L, CACHD1, CACNA1H, CACNA2D1, CACNA2D3, CACNA2D4, CACNB2, CADM2, CALM2, CAMK1D, CAMKMT, CAMTA1, CAMTA2, CANX, CAPN8, CARM1, CASK, CASP2, CATSPER3, CATSPERB, CBFB, CBR1, CBX2, CC2D2A, CCDC137, CCDC197, CCDC81, CCDC91, CCL26, CCN1, CCND3, CCNG2, CCNH, CCSAP, CCSER1, CD2BP2, CD36, CD74, CD82, CDAN1, CDC14B, CDC34, CDC42BPB, CDC42SE1, CDC73, CDCA7, CDH2, CDH22, CDH4, CDH6, CDHR3, CDIN1, CDIP1, CDK13, CDK2AP1, CDK5RAP3, CDK6, CDKAL1, CDKN1B, CEBPA, CEBPB, CELF1, CEMIP2, CENPT, CEP112, CEP135, CEP170B, CEP250, CEP41, CEP72, CERK, CFAP44, CFAP61, CFAP68, CFLAR, CFTR, CHAMP1, CHD2, CHD7, CHD9, CHEK1, CHERP, CHIC1, CHIC2, CHLSN, CHMP4B, CHN1, CHPT1, CHRNB3, CHST12, CHST7, CHSY1, CIAO2A, CIB2, CIC, CILP, CIMAP1B, CIRBP, CISD1, CITED2, CIZ1, CLCN3, CLEC2B, CLIP1, CLK3, CLN6, CLOCK, CLSTN1, CLYBL, CMSS1, CMTM3, CNMD, CNNM4, CNOT3, CNPY1, CNTLN, CNTN1, CNTN6, CNTNAP4, CNTROB, COA1, COA6, COL18A1, COL19A1, COL24A1, COL4A3, COL4A6, COLGALT1, COMMD5, COMMD8, COMTD1, CORO1B, CORO1C, CORO2B, COX16, COX5A, CPA2, CPEB4, CPLANE2, CPSF2, CPSF7, CREBBP, CREBRF, CRTAP, CRYM, CSAD, CSK, CSMD1, CSMD3, CSNK1A1, CSNK2A1, CSNK2A2, CSRP2, CSRP3, CTBS, CTNNA1, CTNNA3, CTNNAL1, CTNNBL1, CTPS2, CUL1, CUX2, CWC27, CYB5D1, CYB5D2, CYP7B1, CYSTM1, CYTH3, DACH1, DACH2, DAGLA, DAPK2, DCAF6, DCBLD1, DCLK1, DCLK2, DCP1B, DCPH1, DCUN1D3, DDAH1, DDHD2, DDIAS, DDTL, DDX28, DDX31, DDX42, DENND1A, DENND2B, DENND5A, DENND5B, DEPDC5, DERA, DESI1, DEXI, DHRS3, DHX37, DIAPH2, DIP2B, DIPK1B, DIS3L, DLG2, DLG3, DLGAP1, DMAC2L, DMXL1, DNAAF9, DNAH11, DNAH14, DNAI1, DNAJC2, DNAJC5, DOCK3, DOK6, DOP1A, DOT1L, DPH5, DPH6, DPP10, DPP7, DPPA4, DPYD, DPYS, DPYSL2, DRC8, DST, DTNA, DTNBP1, DTWD1, DUSP1, DUSP9, DXO, DYM, DYNC1I1, DYRK1A, E2F4, EBF2, EBF3, EBP, ECHDC2, EEF1B2, EEFSEC, EFCAB5, EFHC2, EFNB2, EGLN3, EIF2AK3, EIF2B1, EIF3E, EIF4B, EIF4E3, EIF4G3, EIF4H, EIPR1, ELAVL2, ELF2, EMC2, EML2, EML4, EMP3, EMSY, ENAH, ENDOG, ENOSF1, ENOX1, ENTR1, EPHA3, EPHA6, EPS15, EPS8, EPS8L2, EPSTI1, ERBB4, ERC1, ERC2, ERCC5, ERCC6, ERCC6L2, ERMP1, ESR2, ESRRG, ETFA, ETFBKMT, ETS1, ETV2, EXOC2, EXOC6, EXOC6B, EXTL1, EXTL3, EYS, EZH2, F10, F9, FAAP20, FADS1, FAM107B, FAM120A, FAM120AOS, FAM124A, FAM161A, FAM169A, FAM174B, FAM184B, FAM186A, FAM193A, FAM219A, FAM219B, FAM53B, FAM53C, FANCI, FARP1, FAS, FASTK, FASTKD2, FAT3, FBLN2, FBN1, FBXL7, FBXO31, FBXO46, FBXW4, FBXW7, FBXW9, FCHO1, FDFT1, FDX1, FDXACB1, FEM1B, FERMT1, FERMT2, FGD6, FGF9, FGFR1, FGFR2, FGGY, FHIP2B, FHIT, FHL2, FHOD3, FIG4, FIGN, FILIP1, FIS1, FKBP3, FKBP9, FLII, FLOT2, FN3K, FNDC3B, FNTB, FOXN3, FOXO1, FOXP1, FREM2, FRMD6, FRMPD4, FSIP1, FSTL3, FSTL5, FTO, FUT8, FXYD5, FYRD1, FZD3, GAA, GAB1, GABPB2, GABRB1, GALNT1, GALNT13, GART, GASK1B, GATAD2B, GATD3, GCNT1, GEN1, GET3, GFM1, GFPT2, GGCT, GGNBP2, GIGYF2, GJC1, GLOD4, GMCL1, GMIP, GNA15, GNAL, GNAO1, GNAT3, GNB1, GNG7, GNL3L, GON4L, GOT2, GPATCH1, GPATCH11, GPC3, GPC4, GPC5, GPCPD1, GPHN, GPM6A, GPR107, GPR158, GPR173, GPR176, GPRC5B, GRAMD1B, GRAMD1C, GRAP2, GRB10, GREB1L, GRHL1, GRIA2, GRIA3, GRID2, GRIK4, GRINA, GSAP, GSK3B, GSN, GSS, GSTA4, GSTK1, GTPBP8, HACD1, HAPSTR1, HARBI1, HBQ1, HCK, HCRTR2, HDAC5, HDAC9, HDDC3, HDGF, HELZ, HERC6, HERPUD2, HES7, HEXIM1, HHEX, HIBADH, HIP1R, HIPK2, HIPK3, HMBOX1, HMGA1, HMGB1, HMGXB3, HMOX2, HNRNPR, HNRNPUL1, HOMER2, HOXA10, HOXC4, HOXC5, HOXC6, HOXC8, HP1BP3, HPS4, HRC, HS6ST3, HSBP1L1, HSPH1, HTR2C, HUWE1, HYCC1, HYDIN, IARS1, IDH3A, IER2, IFI27L1, IFI6, IFNGR2, IGBP1, IGDCC4, IGF1R, IGF2BP1, IGFBP7, IGFBPL1, IGLON5, IL12A, IL17RE, IL1RAPL1, IL34, IL4I1, ILRUN, IMMP2L, INCA1, INPP4B, INPP5A, INPP5J, INTU, IP6K3, IPCEF1, IQCH, IQCJ, IQGAP2, IQSEC2, IRAK1, IRF2, IRF2BPL, IRX5, ISLR, ISLR2, ITGAE, ITGB1BP1, ITGB5, ITIH6, ITM2A, ITPR2, ITPRIPL2, ITSN1, ITSN2, IZUMO1, JAG1, JAG2, JMJD1C, JMY, JPH3, JUNB, KAZALD1, KCNAB1, KCND2, KCNIP4, KCNMA1, KCNN3, KCTD15, KCTD16, KDM2A, KDM2B, KDM4C, KDM7A, KEAP1, KIAA0319, KIAA0825, KIAA1549L, KICS2, KIF14, KIF1A, KIF1B, KIF23, KIF5B, KIF5C, KIFAP3, KISS1R, KLF10, KLF11, KLF13, KLF7, KLHDC1, KLHDC4, KLHL15, KLHL24, KLHL27, KLHL9, KNDC1, KNTC1, KPNA3, KPNB1, KSR1, KTN1, LAMA3, LAMP5, LAMTOR1, LAPTM4B, LATS1, LCLAT1, LCP1, LDB1, LDB2, LDB3, LDHAL6A, LDLRAP1, LEKR1, LGALSL, LGR4, LGSN, LHX4, LIMA1, LIMCH1, LIN9, LIPC, LIPT2, LMLN, LONRF1, LPO, LRATD1, LRCH2, LRP1B, LRP2BP, LRP4, LRP6, LRPPRC, LRRC1, LRRC14, LRRC2, LRRC28, LRRC69, LRRC8B, LRRCC1, LRRK2, LRRTM3, LSM12, LSM4, LSM7, LTA4H, LTAP1, LUC7L2, LUZP1, LUZP2, LY75, LYPLA2, LYRM1, LYSMD2, LYST, LZTR1, MACF1, MACIR, MACROD2, MAD1L1, MAD2L1BP, MAD2L2, MADD, MAGEC3, MAGEF1, MAML2, MAN2A1, MAP1B, MAP2, MAP2K1, MAP4K3, MAP4K5, MAPKAP1, MAPT, MARCHF1, MARCHF3, MARK4, MARVELD1, MAST1, MAST2, MATR3, MAZ, MB21D2, MBD3, MBD4, MBIP, MBNL1, MBP, MC1R, MCM2, MDK, MECOM, MED12L, MED15, MED24, MED27, MED29, MED6, MEFV, MEGF8, MEGF9, MEIG1, MELK, MERTK, MESP1, MET, METTL16, MEX3A, MFF, MFGE8, MFNG, MGA, MGAT4B, MGAT4C, MGME1, MGRN1, MICAL2, MKLN1, MKS1, MKX, MLLT6, MLST8, MLXIP, MMAB, MMP16, MNT, MOBP, MORC3, MORF4L1, MORN1, MPI, MPP7, MPPED2, MRPL2, MRPS27, MRPS28, MRTFA, MSI2, MSRA, MSX2, MTA3, MTARC1, MTDH, MTERF4, MTFMT, MTHFS, MTMR1, MTMR3, MTRFR, MTUS1, MUC4, MUS81, MXD1, MYCBP, MYCL, MYL11, MYL6B, MYO10, MYO15B, MYO19, MYO1C, MYO1E, MYO3B, MYO5A, MYO5B, MYO5C, MYRIP, NAA30, NAA50, NAGLU, NAPEPLD, NARS2, NASP, NAV1, NAV2, NAV3, NBR1, NCAPD3, NCKAP1L, NCKAP5, NCOA2, NCOA3, NCR3LG1, NDFIP1, NDUFAB1, NDUFAF8, NDUFB8, NDUFB9, NDUFC1, NECAB3, NEDD4L, NEGR1, NEIL2, NELL1, NELL2, NES, NET1, NEU3, NF1, NFAT5, NFATC4, NFIB, NFIC, NFKBIB, NFKBIZ, NHERF1, NHLRC2, NHSL1, NICN1, NINJ2, NIPAL1, NIPAL3, NIPBL, NKAIN2, NKAIN3, NKIRAS2, NKX2-3, NLGN1, NLK, NME1, NME1-NME2, NMNAT2, NMRAL1, NMRK1, NOP10, NOTCH2, NOTCH3, NPAS1, NPAS3, NPDC1, NPEPPS, NPW, NR1H4, NR2F6, NR6A1, NREP, NRG1, NRG4, NRGN, NRM, NRP1, NRXN1, NSD3, NT5C2, NTHL1, NTNG2, NUAK1, NUDT2, NUDT3, NUMA1, NUP42, NUP62, NXN, NXPE3, NYX, OAS2, OBSCN, OFD1, OMG, OPA1, ORC1, ORC5, OSBPL3, OSMR, P2RX3, P2RX5, P4HTM, PABIR3, PABPN1, PACRG, PAK3, PALLD, PAN2, PAPOLA, PARD3, PARD3B, PARN, PARP1, PARVB, PBLD, PBX1, PBX3, PC, PCDH9, PCDHA1, PCDHA10, PCDHA11, PCDHA12, PCDHA13, PCDHA2, PCDHA3, PCDHA4, PCDHA5, PCDHA6, PCDHA7, PCDHA8, PCDHA9, PCDHAC1, PCDHAC2, PCLAF, PCNP, PCNT, PCNX1, PCOLCE2, PCSK6, PCYT1B, PDE11A, PDE12, PDE1A, PDE4DIP, PDIA6, PDK3, PDLIM5, PDPN, PDSS2, PDZD2, PDZRN3, PDZRN4, PEDS1-UBE2V1, PER3, PEX26, PFAS, PFKFB4, PFN1, PFN4, PGAP2, PGBD3, PGPEP1, PHACTR4, PHC3, PHETA2, PHF11, PHF14, PHF20, PHF21A, PHF21B, PHF23, PHF7, PHF8, PHKB, PHLPP2, PIAS1, PIDD1, PIGP, PIK3R2, PITPNC1, PITPNM3, PKM, PKN1, PKNOX1, PKP4, PLAAT5, PLB1, PLCB1, PLCE1, PLD6, PLEKHA3, PLEKHA7, PLEKHG1, PLEKHG4, PLEKHH1, PLEKHJ1, PLS3, PLSCR1, PLTP, PLXDC2, PLXNC1, PMS1, PNPLA3, PNPLA7, PNRC1, POC1A, POFUT1, POFUT4, POGLUT3, POLA1, POLD1, POLDIP3, POLL, POLR1D, POLR1H, POLR2I, POLR3GL, POR, POU1F1, POU3F3, POU6F2, PPARG, PPEF1, PPFIA3, PPHLN1, PPIA, PPIB, PPM1D, PPM1E, PPM1G, PPP1R13L, PPP2R2B, PPP3CA, PPP3CC, PPP4R3A, PPP4R3B, PPP4R4, PPRC1, PRDM15, PRDX2, PRELID3A, PREP, PRICKLE4, PRKAR2A, PRKCB, PRKCE, PRKCH, PRKCSH, PRKD1, PRKD2, PRKD3, PRKDC, PRKN, PRL, PRLR, PRMT3, PRMT6, PRMT7, PROM1, PROX1, PRPF38B, PRPF39, PRPF4, PRR16, PRRT2, PRSS12, PRTFDC1, PSMB5, PSMG2, PSPC1, PSRC1, PTER, PTGR3, PTK7, PTPA, PTPN12, PTPN3, PTPRA, PTPRD, PTPRJ, PTPRM, PTRH2, PXT1, PYM1, PYY, QTMAN, R3HCC1L, RAB11A, RAB23, RAB26, RAB31, RAB3A, RAB8B, RABEP1, RABGAP1, RABL6, RAD18, RAD23A, RAD51C, RAD52, RAF1, RAI1, RALGAPB, RALYL, RANBP1, RAPGEF1, RAPGEF4, RASA2, RASA3, RASIP1, RASSF1, RBBP8, RBFOX2, RBFOX3, RBM41, RBM4B, RBMS3, RBP1, RBPMS, RCAN3, RCHY1, RCN2, RCN3, RCOR1, RDH10, REL, RELN, RERE, REXO4, RFK, RFX3, RFX7, RGP1, RGS13, RGS17, RGS20, RHBDD2, RHOC, RIF1, RIMS1, RIMS4, RIPK1, RNASEH1, RNF130, RNF141, RNF144A, RNF182, RNF220, RNF44, RNGTT, RNLS, ROBO1, ROCK1, ROCK2, RORA, RPAIN, RPGRIP1, RPGRIP1L, RPL27A, RPL29, RPL41, RPRD1B, RPS19, RPS6KA3, RPS6KC1, RPTOR, RRAGD, RRAS2, RREB1, RRP8, RSBN1L, RSF1, RSU1, RTKN2, RTN2, RUNX1T1, RUNX3, RYR1, S100A10, S100A13, S100A3, SACK1E, SACS, SALL3, SAMD14, SAMD4A, SATB1, SBF2, SBNO2, SCAF1, SCAMP1, SCAPER, SCHIP1, SDAD1, SDC2, SDCCAG8, SDF4, SDHAF2, SEC14L2, SEMA3E, SEMA5A, SENP3, SEPHS1, SERGEF, SERPINB6, SERPINE2, SESTD1, SET, SFMBT2, SFSWAP, SFT2D3, SFXN3, SGCD, SGCE, SGIP1, SH3BGRL, SH3BP2, SH3BP4, SH3GL3, SH3KBP1, SH3RF2, SHCBP1, SHISA5, SHROOM2, SHROOM3, SHTN1, SIK2, SIL1, SIM2, SIN3A, SIPA1L1, SIPA1L3, SIRT7, SKA2, SKAP1, SKAP2, SKIDA1, SLBP, SLC10A3, SLC12A4, SLC16A1, SLC16A10, SLC16A9, SLC19A1, SLC22A15, SLC25A1, SLC25A16, SLC25A17, SLC25A21, SLC26A7, SLC27A4, SLC27A5, SLC29A2, SLC30A1, SLC35B4, SLC37A3, SLC37A4, SLC38A11, SLC38A2, SLC39A1, SLC39A10, SLC39A7, SLC41A2, SLC43A3, SLC47A1, SLC4A8, SLC51B, SLC5A10, SLC71A1, SLC7A11, SLC8A1, SLC9A5, SLC9A7, SLC9A8, SLC9A9, SLIT2, SLIT3, SMAD6, SMARCA1, SMARCA2, SMARCA4, SMARCC2, SMARCD3, SMC5, SMIM14, SMIM7, SMNDC1, SMS, SMYD2, SNAP23, SNCAIP, SNRNP200, SNUPN, SNX25, SNX3, SOCS4, SOX13, SOX5, SP3, SP4, SPAG16, SPAG9, SPATS1, SPEN, SPHK2, SPIN1, SPIN4, SPOUT1, SPPL2A, SPRYD4, SPTBN1, SRBD1, SREBF1, SRR, SRRM1, SRSF10, SRSF11, SRSF12, SRSF9, SSC4D, SSH2, ST18, ST3GAL2, ST3GAL3, ST6GAL1, ST7, ST8SIA4, STAB1, STAG1, STAU2, STK25, STK31, STK4, STOM, STT3B, STX16, STX18, STX8, STXBP4, STXBP5, SUFU, SUOX, SUPT3H, SUSD5, SVIL, SVOPL, SWSAP1, SYNE2, SYNGAP1, SYNJ1, SYNM, SYNRG, SYT1, SYTL4, SZRD1, TACC1, TACR1, TAFA4, TANC1, TANC2, TAOK2, TAPBP, TASP1, TBC1D14, TBC1D16, TBC1D19, TBC1D22A, TBC1D23, TBC1D4, TBC1D5, TBC1D9, TBCB, TBCK, TBK1, TBL1X, TBP, TBX19, TCAIM, TCEA3, TCEAL9, TCEANC2, TCF12, TCF3, TCF4, TCF7L1, TCF7L2, TCTA, TDO2, TEAD1, TECPR2, TEN1, TENM2, TENM4, TENT2, TENT4A, TET1, TEX10, TEX29, TFAP2A, TFDP2, TGFBR1, TGFBR2, TGFBR3, TGIF1, THAP11, THAP4, THAP6, THAP7, THBS2, THNSL1, THSD4, THSD7A, TICAM1, TIMM21, TIPIN, TKFC, TKTL1, TLCD3A, TLCD5, TMC5, TMED5, TMEM102, TMEM107, TMEM138, TMEM150C, TMEM17, TMEM222, TMEM229B, TMEM230, TMEM237, TMEM250, TMEM26, TMEM263, TMEM267, TMEM45B, TMEM68, TMLHE, TMUB1, TMUB2, TMX4, TNFAIP6, TNFRSF11A, TNFRSF21, TNFSF11, TNRC18, TNRC6B, TNS2, TOMM40L, TOX, TOX2, TPBG, TPM1, TPM3, TPM4, TPR, TPRA1, TRAF3, TRAPPC10, TRAPPC2L, TRAPPC3L, TRAT1, TRDN, TRIM2, TRIM35, TRIM37, TRIM47, TRIM54, TRIM56, TRIM9, TRIP12, TRIT1, TRPC6, TRPM3, TRPM8, TRPS1, TSC2, TSC22D3, TSC22D4, TSEN2, TSGA10IP, TSHR, TSHZ3, TSLIG3C, TSNARE1, TSPAN3, TSSK6, TTC28, TUBB6, TUFT1, TUSC1, TVP23A, TWIST1, TXLNG, TXNDC15, TXNRD1, TYMP, TYRO3, TYSND1, UACA, UBE2E1, UBE2G1, UBE2G2, UBE2H, UBE2J1, UBE2J2, UBE2L3, UBE2O, UBE2Q1, UBE2Q2, UBE2V2, UBE3A, UBL7, UBP1, UBTF, UBXN1, UBXN2A, UCHL3, UCHL5, UGT1A10, UGT1A6, UGT1A7, UGT1A8, UGT1A9, UHRF1, UIMC1, ULK3, UNC13B, UNC45A, UNC79, UNK, UNKL, UQCC1, UQCR11, URI1, USF3, USH2A, USP13, USP18, USP19, USP22, USP3, USP34, USP46, USP48, UTRN, UVRAG, VARS2, VAV2, VCF2, VCL, VCPIP1, VEGFC, VGLL4, VIM, VIT, VMP1, VPS13D, VPS18, VPS26C, VPS37B, VPS54, VTI1A, VTI1B, VWA3B, WDFY2, WDFY4, WDR20, WDR25, WDR45, WDR7, WDR81, WDR90, WEE1, WIPF2, WIZ, WNK3, WNT10B, WNT2B, WRAP53, WWP2, WWTR1, XKR3, XPO4, XRCC4, YARS1, YDJC, YTHDF1, YTHDF2, YTHDF3, YWHAE, YWHAZ, ZBTB20, ZBTB32, ZBTB38, ZBTB4, ZBTB43, ZBTB44, ZBTB7B, ZBTB8A, ZBTB9, ZC3H10, ZC3H4, ZC3H7B, ZC3H8, ZDHHC1, ZDHHC17, ZFAND3, ZFAND6, ZFAT, ZFHX3, ZFYVE16, ZGRF1, ZIC2, ZKSCAN5, ZMYND12, ZMYND8, ZNF12, ZNF121, ZNF143, ZNF195, ZNF227, ZNF236, ZNF267, ZNF281, ZNF292, ZNF335, ZNF33A, ZNF358, ZNF385B, ZNF385D, ZNF438, ZNF462, ZNF507, ZNF516, ZNF521, ZNF524, ZNF528, ZNF536, ZNF543, ZNF564, ZNF576, ZNF608, ZNF609, ZNF616, ZNF618, ZNF688, ZNF689, ZNF787, ZNF804B, ZNF827, ZNF839, ZNHIT6, ZNRF1, ZNRF2
